Gene lists read by software from the paper's tables and supplementary files (Rummagene). Names were converted to human gene symbols, whatever the organism studied; row order is not kept.

Genes (11): MYC RB1 PTEN PTPRD NF1 NRAS TERT KIT TBX2 TYR ASIP
Column: cancers-17-01784.nxml-Table_1-Category

Paper: PMC12153675
